Source: Rummagene, which extracts columns of genes from supplementary tables. Genes are given as human symbols even where the study used another organism, and not in the table's order.

Genes (16): ANGPTL4 CLYBL CXCL2 CXCL3 CXCL8 FUT4 IGFBP3 IL6 LIMA1 MARCO PIM2 RDH5 RND1 STAT3 TNS2 TRIM17
Column: or-42-02-0595.nxml--A_Upregulated
Caption: and 32 genes were downregulated. The top upregulated and downregulated genes are listed in **Table I**  Differentially expressed genes by RNA-sequencingGene nameCXCL2CXCL8STAT3IL-6IL-32IGFBP3PIM2ANGPTL4RND1CXCL3B, DownregulatedSNORD3AHIST1H2BFTNS2TRIM17OGFRP1LIMA1MARCOCLYBLRDH5FUT4

Paper: PMC6610037
